Gene lists read by software from the paper's tables and supplementary files (Rummagene). Names were converted to human gene symbols, whatever the organism studied; row order is not kept.

Genes (9): ALPK2 CYP3A4 ENAH ERBB2 HHIPL2 MMP9 OSMR PGAP3 PTPRA
Column: 1471-2407-10-73.nxml--Gene
Caption: Real-time qRT-PCR analysis showed that the expression of HHIPL2 was 7.**4**  Genes showing an association between copy number and expression in gastric cancerALPK2CYP3A4ENAHERBB2HHIPL2MMP9OSMRPERLD1PTPRA

Paper: PMC2837868
